Gene lists read by software from the paper's tables and supplementary files (Rummagene). Names were converted to human gene symbols, whatever the organism studied; row order is not kept.

Genes (425): ABCG1, ABHD17B, ABHD3, ABRACL, ACSL1, ACSL4, ACTR3, ADD3, ADH4, ADI1, ADPGK, AMY1A, AMY1B, AMY2B, ANP32A, AP5M1, APH1A, APOBEC3A, ARFGEF1, ARHGAP25, ARHGAP9, ARID4A, ARL6IP1, ARL8B, ARPC5, ARPP19, ATF4, ATOSA, ATP11B, ATP2B1, B2M, BIN2, BKGD, BLZF1, BMP8B, C18orf32, C1D, C6orf62, C9orf72, CACNA1S, CALM2, CAPZA1, CARS2, CASP8, CAST, CAT, CCNC, CCNDBP1, CCNG2, CCNL1, CCZ1B, CD164, CD302, CD46, CD58, CDAN1, CDC50A, CDK5R1, CDKN1B, CEP57, CEP63, CFAP74, CLEC7A, CLK1, CLOCK, CLTC, CMPK1, CNBP, CNEP1R1, CNOT8, COG3, COPS2, COQ10B, CTNNB1, CTSS, CUL4A, CYB5R4, CYP1B1, CYRIB, DAPP1, DCK, DCPH1, DDX17, DDX3Y, DDX59, DEK, DENND6A, DICER1, DMC1, DNAJC28, DTWD2, DTX3L, DYNC1LI1, DYRK1A, EAF1, EAPP, ECHDC1, EDEM3, EED, EIF2AK4, EIF3A, EIF3M, ELOVL5, ERP29, EVI2A, EVI2B, EVI5, EXOC8, F11R, FAM162A, FAM170B, FAM76A, FAM8A1, FAS, FBXL5, FBXO38, FCGR2C, FCGR3A, FCGR3B, FECH, FKBP14, FLI1, FNDC3A, FNIP1, FOXN2, FRG1, FYB1, FYTTD1, G3BP1, GABARAPL2, GABPA, GASK1B, GDI2, GIMAP1, GIMAP2, GJC1, GNA13, GNG10, GOLPH3, GOPC, GPBP1L1, GRIA3, GSTCD, HACD4, HAL, HAUS2, HDAC4, HEATR1, HECA, HERPUD2, HIF1A, HIGD1A, HK2, HLA-G, HMGB1, HMGB2, HMGN2, HNRNPC, HNRNPH1, HNRNPH2, HNRNPU, HPSE, HSD17B11, HTR2A, IARS2, ICA1, ICA1L, IDI1, IFITM1, IKBKB, IL10, IL18, ILK, IQGAP1, IRF2, ITPRID1, JAK2, JAZF1, JHY, KATNBL1, KBTBD7, KDM3A, KPNA2, L3MBTL3, LACTB, LCP2, LEP, LGALS3, LGALS8, LILRB1, LMBRD1, LRRK2, LSM6, LTAP1, LUC7L3, LY75, MACROH2A1, MBNL1, MCMDC2, MCTS1, ME2, MED21, MEMO1, METTL21A, MGST1, MIGA1, MORF4L1, MPLKIP, MRPS35, MT1HL1, MTDH, MTMR6, MYADM, N4BP2L2, NAA50, NABP1, NAMPT, NAP1L1, NARS1, NAT1, NCOA1, NEDD9, NKX6-1, NLRP8, NNT, NPEPPS, NPTN, NPVF, NRBP1, NXT2, OBI1, OGT, OR6V1, OSBPL11, OSBPL8, OSTC, OTUD1, PAPOLA, PCDHB9, PCMTD2, PCNA, PDP1, PGAM4, PHF20L1, PHF3, PICALM, PIK3AP1, PLA2G2D, PLEKHF2, PNISR, PNPLA8, POLR2B, POLR2J3, POMZP3, POTEM, PPA2, PPCS, PPIB, PPM1B, PPM1M, PPP1R12A, PPP1R15B, PPP2CB, PPP2R2B, PRCP, PRDX3, PRKAA1, PRKAR1A, PRKD2, PRP4K, PRXL2A, PSG3, PSG9, PSIP1, PSPC1, PTGES3, PTGR2, PTMA, R3HDM1, RAB21, RAB33B, RAB5A, RAB6A, RAB8B, RAD21, RAMAC, RANBP9, RANGRF, RAP1B, RAP2C, RBBP4, RBL2, RBM7, RESF1, REV1, RGS19, RHBDL2, RICTOR, RIOX2, RMP64, RNF13, RNF130, RNF19A, RNPC3, RPL14, RPLP1, RPS28, RPS4Y2, RRAGA, RRM2B, RSRP1, RTN3, RTN4, S100A11, S100A12, SACM1L, SAMSN1, SBDS, SCD, SDC1, SDHD, SEC24D, SENP7, SF3B1, SH3YL1, SLBP, SLC16A12, SLC2A11, SLC2A14, SLC30A6, SLC36A1, SLC4A5, SLC5A8, SLC66A3, SLC71A1, SLX1B, SMG1, SMIM12, SMNDC1, SNAP23, SNAPC1, SNX10, SNX14, SP3, SPAST, SPICE1, SPOPL, SPTLC1, SREK1, SRPK2, SRSF11, SRSF3, SS18, STAG2, STK26, STRIP2, STXBP3, SUCO, SULT1A2, SUMO2, SYAP1, TAB2, TAF1D, TAF7, TANK, TCP1, TDP2, TENT2, TERF2IP, TLR1, TM6SF1, TM9SF2, TMED7, TMEM128, TMEM14B, TMEM167A, TMEM267, TMT1A, TP53INP1, TRAPPC11, TRIM56, TSNAX, TTC33, TUBA4A, TXNL1, U2AF1, UBA3, UBA6, UBE2W, UBE4A, UBL3, UBLCP1, UFM1, UQCRC2, USP49, USP6, USP8, UTP18, UTP3, VAMP4, VCPKMT, VNN2, VPS26A, VPS41, VPS4B, WAPL, WASHC4, WIPF1, WSB2, WTAP, XRCC2, YTHDF3, ZBTB11, ZBTB2, ZBTB44, ZDHHC13, ZFAND6, ZFP36L1, ZNF217, ZNF223, ZNF398, ZNF486, ZNF557, ZNF644, ZNG1E
Column: 12920_2015_96_MOESM1_ESM.txt--Gene_Name

Genes (11): AR, ARNT, ATF4, ETV4, HES1, HIF1A, MYC, NRF1, PTEN, SREBF1, XBP1
Column: 12920_2015_Article_96.nxml--A_Analysis_of_genes_that_were_expressed_at_significantly_higher_levels_in_T2DM_versus_MetS_patients
Caption: none of the genes showed altered expression upon hyperglycemia in all three groups (Table **6**)  Genes with altered expression after in vivo exposure to high blood glucoseSymbolGZMBGNLYPRF1FGFBP2CLIC3KIR2DL4C1orf162CST7LGALS1FKBP5TSC22D3DUSP1MCL1IL8LOC401233

Genes (9): C1orf162, CST7, CXCL8, DUSP1, FGFBP2, FKBP5, LGALS1, MCL1, TSC22D3
Column: 12920_2015_Article_96.nxml--Unnamed_1

Genes (225): AAR2, AATF, ABCF1, ADAT1, ADRM1, AFG3L2, AHCTF1, AIFM1, AKAP8L, ALDH18A1, ANKFY1, ANP32B, ANXA11, AP5S1, APBA3, ARHGEF2, ARL2, ASPSCR1, ATP5F1D, ATP6V1F, ATXN2, ATXN2L, ATXN3, B4GALT7, BABAM2, BBX, BCAP29, BRMS1, C1QB, C6orf136, CALM3, CCDC12, CCDC92, CCNK, CD37, CD74, CDC42BPG, CDCA8, CDK11A, CEP350, CETN2, CHAMP1, CHD8, CHST12, CLIC3, CNNM3, CNST, COASY, COL16A1, COPS7A, CPT2, CSK, CUEDC2, CYFIP2, DCAF5, DCTN1, DCTN2, DDRGK1, DDX42, DFFA, DKK3, DUS1L, DYRK2, E4F1, EEF2, EIF4A1, ELK3, EMD, ERAL1, ESYT1, FAM234A, FAM3A, FBXW9, FLAD1, FOXJ2, FOXN3, GDPD5, GFPT2, GLB1, GNG8, GOLIM4, GORASP2, GOT2, GPSM3, GRIPAP1, GSE1, H2AC8, HCFC1R1, HIGD2A, HINFP, HIRIP3, HNRNPR, HNRNPUL2, IFFO1, IKBKG, IL27RA, INTS3, ITPKB, JADE2, JAM3, KIAA1191, KLF12, KLF2, KLHDC3, KRTCAP2, LAMTOR1, LMO4, LPAR5, LPP, LSM2, MAPRE2, MDH2, MEPCE, METTL13, MIB2, MLEC, MRPL23, MYCBP2, NEURL1, NMT1, NSD3, ODF2, PA2G4, PAIP1, PCCB, PELP1, PHACTR2, PI4KB, PIAS4, PLEKHO1, POLA2, POLR3H, PPP2R1A, PPP2R5E, PPP6R2, PRPF8, PRPSAP1, PSMB5, PSMC3, PSMD2, PSME3, PTBP1, PTK2, PTPN6, PUM1, RAB3IP, RABGAP1, RBM14, RBM42, RFX7, RHOQ, RHPN2, RNF126, RNF19B, RPS12, RPS15, RTTN, RUNX3, RUSC1, RUSF1, RXYLT1, SAC3D1, SCAF4, SERTAD1, SETD1A, SF3A2, SF3B2, SF3B4, SFMBT1, SFSWAP, SGSH, SHC1, SHLD2, SIL1, SLA2, SLC27A3, SLC30A7, SLC35D4, SLC52A2, SLC61A1, SLTM, SLX4, SMARCA4, SMARCAL1, SMARCD1, SNAPC4, SPOP, SRP68, SRRT, SRSF4, STIP1, STK36, STK4, SUPT5H, SUV39H1, SYVN1, TBC1D13, TENT4B, TENT5A, TGFBRAP1, TIMP1, TMED4, TMEM121B, TMUB1, TRAM2, TRAPPC9, TSPAN33, TSSC4, TUBA1B, TYSND1, UBQLN4, UNC45A, VCAM1, VDR, YWHAH, ZBTB17, ZBTB45, ZFPM1, ZNF212, ZNF219, ZNF428, ZNF562, ZNF581, ZNF668, ZNF672
Column: 12920_2015_96_MOESM2_ESM.txt--Gene_Name

Paper: PMC4446948
